Paper: PMC6311776
Source: Rummagene, which extracts columns of genes from supplementary tables. Genes are given as human symbols even where the study used another organism, and not in the table's order.

Column: OMCL2018-9396089.nxml--Gene
Caption: the fold of control samples. The structures of all primers used are listed in **Table 1**  Sequences of primers for miceSIRT1SIRT2SIRT3SIRT4SIRT5SIRT6SIRT7ANPBNPCSECBSMPST18S
Genes (11): CBS, MPST, NPPA, NPPB, SIRT1, SIRT2, SIRT3, SIRT4, SIRT5, SIRT6, SIRT7
